Gene lists read by software from the paper's tables and supplementary files (Rummagene). Names were converted to human gene symbols, whatever the organism studied; row order is not kept.

Genes (7): CXCL10, HGF, ICAM1, IL31, IL7, TNF, VCAM1
Column: NIHMS2132277-supplement-JCI-25-234-Supplementary_File.pdf-0-Supplementary_Table_1_List_of_all_biomarkers_with_significant_difference_among_distribution_for_healthy_and_infected_cohorts

Genes (8): BDNF, CD40LG, HGF, ICAM1, IL17F, IL22, IL9, VCAM1
Column: NIHMS2132277-supplement-JCI-25-234-Supplementary_File.pdf-1-Supplemental_Table_2_Cytokines_with_significant_slopes_among_the_healthy_subjects

Paper: PMC12811030
